Paper: PMC10157141
Gene lists read by software from the paper's tables and supplementary files (Rummagene). Names were converted to human gene symbols, whatever the organism studied; row order is not kept.

Column: Table_1.docx-0-ACACA
Caption: Click here for additional data file
Genes (20): AKT1S1 ARF1 ARPC3 CAB39L CALR CDK2 ARHGDIA CAMK4 CDK4 AP2M1 CFL1 CDKN1A AKT1 CDKN1B ACTR2 CDK1 ACTR3 ATF1 ADCY2 CAB39

Column: Table_1.docx-0-CLTC
Caption: Click here for additional data file
Genes (20): CSNK2B GSK3B EGFR ECSIT GRB2 GNGT1 FGF17 GRK2 E2F1 GNA14 EIF4E DDIT3 DAPP1 FGF6 DUSP3 HSP90B1 FASLG FGF22 HRAS CXCR4

Column: Table_1.docx-0-IL2RG
Caption: Click here for additional data file
Genes (20): NOD1 MKNK2 NCK1 MAPK8 MAPK1 MAPK10 PAK4 IRAK4 LCK NFKBIB MAPKAP1 MKNK1 ITPR2 MAP2K3 MAP3K7 NGF IL4 MAPK9 MYD88 MAP2K6

Column: Table_1.docx-0-PDK1
Caption: Click here for additional data file
Genes (20): PLCB1 PIK3R3 PPP2R1B PRKAA2 PPP1CA PTEN RAF1 PITX2 PTPN11 RALB PFN1 PRKAR2A PRKAG1 RIPK1 PIKFYVE RAC1 PRKCB PLCG1 PIN1 PLA2G12A

Column: Table_1.docx-0-RIT1
Caption: Click here for additional data file
Genes (20): THEM4 RPS6KA1 UBE2N RPTOR SMAD2 SFN TSC2 TIAM1 STAT2 UBE2D3 SLC2A1 TRIB3 TBK1 TNFRSF1A RPS6KA3 YWHAB VAV3 TRAF2 SLA SQSTM1
